Paper: PMC8435075
Gene lists read by software from the paper's tables and supplementary files (Rummagene). Names were converted to human gene symbols, whatever the organism studied; row order is not kept.

Column: v1.xml-Table_1-Nearby_genes
Genes (21): SNCB, LRRC55, SLC8A1, SPRY2, ENPP1, DGKG, RRAGC, PGRMC2, CXCL13, DMXL2, PDE6D, RGS6, KCTD8, MYT1L, EYS, ONECUT1, SEMA4D, CSNK1A1L, PTH2R, HS3ST5, PDGFD
